Source: Rummagene, which extracts columns of genes from supplementary tables. Genes are given as human symbols even where the study used another organism, and not in the table's order.

Genes (2059): CYC1 ARHGEF7 SMAP2 DRG2 TOR1AIP1 SEPTIN8 DIRAS2 TMEM268 DZANK1 ARL6 SNCA NFIX CYP7B1 SPTBN4 VPS45 HIGD1A MAGI2 ACADL AP2B1 CKAP4 TIAL1 SYN1 LYRM7 SEC61G LGI2 PPP2R2A ACLY CAPRIN1 NFIA DCN MACF1 MTM1 SNX3 STX7 RAB2A LIN7A NDUFS2 EEF1A1 NARS2 GSTP1 KRT75 LGI3 CLYBL GTPBP10 RDX SPARC NEDD8 RPS6 MRPL4 LAMB1 ACOX1 CTNNA1 HSPA1B SFXN5 ABCB8 NDUFV3 ARF5 GDPD1 RPS2 HSPA8 BANF1 SUCLA2 CNOT1 PARK7 COMT ALDOC PSD3 DNAJB11 NDUFAF1 PKP4 DYNC1I2 SHISA4 KBTBD11 ALG5 RPL28 ESR2 TNPO2 MMUT PTRH2 CYP46A1 PCBP2 PDE4D DIP2C NT5DC3 KIFAP3 TNPO3 RAB22A UGP2 MRPS27 HADHA COL5A2 AHNAK DCXR MSN RPL10A PPP3CA CD9 ARL8A UPRT CYB5R3 SEPSECS GNG2 MRPS30 PDK3 RPL8 NSF PSMC2 PPP2R5D ETFA VCPIP1 ABI2 NEGR1 SNRPA TMX3 KCNIP4 ATP5MG CEND1 CNPY2 PDHA1 SPTLC2 SLC26A11 ACAT2 RPL27 ITGA7 CREBBP KLC2 TTYH1 CERS6 AQP4 MRPL12 HEPACAM SNAP25 DBI PREB GDAP1 AP2A1 DLST MYL12A GLRX3 PRDX6 ILF2 RETSAT NDUFS4 MAPRE3 TINAGL1 PCCB RPL7 RSU1 LSM14B MRPL13 CDK5 HNRNPU BCR SMC4 FBXO41 BTBD1 AGAP3 DGKZ AUH TDRKH CTNNA2 BASP1 GLUL PRDX2 SYT7 DNAJB6 DDX3X MADD TUBB4A CAPN2 CAPZA2 RPL15 UCHL5 VPS11 HBB HSPA12A DIP2B RPL4 VAMP2 MYO1D NUDT21 TRIM2 RTKN ATAD1 ELAVL3 OTOG FAT2 SPTBN1 MCAM BCS1L SLC25A12 CLPX KCNJ12 WASF1 PACSIN3 ARCN1 DDX1 GRIN2A SELENBP1 ADGRL1 DSTN CDC42EP1 GSTZ1 FLNA MRPS14 ASPH PRPF40A PPP1R14A ADD1 ARPC3 COQ5 PPIA FDXR AP3M2 NIBAN2 ATP1B2 PCCA ATP6V0A1 ATAD3A RPL31 PRPF8 TGFBI DAP3 SRSF3 SYN2 RHOA SKP1 ASPA TUBA1B DNAJA1 ASAP2 CLU SPOCK2 ADD3 RUNDC3A ERMP1 KCNK1 PFKL HBE1 CLVS2 CRYAB NDRG2 HSPE1 PIGU EIF1B CTSD PTPA GPHN GOSR2 PPA1 CETN2 PACSIN2 HADHB TCIRG1 ACTR2 PEX5L SCN1B TECR NEFH CDH2 EMC1 CHMP5 ANP32E PRDX3 PSMD6 RPS7 NIT1 GRPEL1 PCSK1N CA4 MTX3 PRKAR1A TXNRD2 POR CBLN1 EPS15L1 OLA1 TSFM PYGM CACYBP NEFL AK5 CMPK1 PLEC CLIC4 HNRNPUL2 MYO5A TXNL1 COPS2 LZTS3 SSB ATP5F1A HACD3 LAMC1 GRIN2C PSMD2 SLC25A11 SLC8A2 DDO LMAN1 SAMM50 ESD WDR82 TMEM43 COL6A2 DHRS4 SEC61A2 LAMA2 DYNC1I1 GAD1 UCHL1 ABHD16A PMP2 MAPK3 HNRNPD DNAJC19 ANKMY2 HAGH ATP5PD SNRPD1 UTRN PRKAR2A NDE1 GGT1 RTN4 ATP6V1F FBXO2 CNTN2 ATP4A PIN1 OGDH EPB42 LDHB NDRG3 MRPS26 FAIM2 ALDH1L1 SARS1 ARL8B CAD TUBA3E SPTAN1 PDK1 PDLIM4 LPP CAPZB DHRS7B OSTF1 NDUFB7 POFUT1 SSR3 ACAA2 TCF25 YWHAZ LMNB2 VTA1 DNAJA2 NRXN1 SQOR TRMT112 ATP6V1B2 SBSPON H1-3 DNM1 COQ7 HNRNPUL1 CYLD PNPLA8 ATP2B1 TNR H3C6 CLINT1 KRAS ANLN ELAVL1 RPL27A ATP1A3 ERLIN2 ACSS1 ECHDC1 ARVCF DNM2 HSPD1 ABHD17B MAPT NEK7 BCKDHB PPP1CA NCAM2 FARSA SDR39U1 KCTD12 ECH1 GCSH MTX1 LAMA1 CLIP2 PYCR2 CPT1A CANX PPP1CC ANKUB1 ATP6V1D KCNAB2 FARSB CAP1 CD59 SEC23A BCAT1 ENTPD1 SCARF2 GNB4 SORT1 NSDHL UBE2N MACROH2A1 MANF MPP1 ALDH3B1 MRPL50 SCAMP1 GALK1 GNAI2 HDGF ESYT1 CA7 MTFR1L STOML2 PTGR3 DUSP3 NOVA1 CYCS MYO1E UQCRFS1 XPO5 NDUFB1 ABCF1 EIF2S3 DLG4 ABCB7 PFKM UGGT1 HYOU1 AARS1 RALB EHD1 UBASH3B COX5A VAPA GSTK1 S100A11 RPL5 BAG6 SCN8A FSCN1 SOD2 CPLX2 ATE1 ADH5 ARHGDIA PRKAG1 NAP1L1 DIRAS1 GNAS LGALS9 RAB9A UBAP2L DOCK9 GNL1 ATP5ME HNRNPA3 GRIN1 EZR NDUFV1 COL4A2 TM9SF3 HNRNPA0 COQ4 ADSS1 MPC2 SH3GLB2 MRPL21 ACSL4 MESD NME1 PLCG1 FXR2 KARS1 CAMSAP1 EMD THY1 SND1 PSMA7 BCAP31 FYN LRP1 PGM1 TUBA1A ADAM11 NUCB1 SEPTIN7 ERP29 OLFM1 TRAF3 TOP1 GRK2 SLC25A46 HSD17B10 SRSF1 TAGLN3 MOG FARP1 MIA3 FGB QDPR FN3KRP ARRB1 TIMM10 NT5E GARS1 MAP1A WASHC4 RAB3C NDUFA8 MGST3 EXOC3 RPL10 ZMPSTE24 PSMD4 ARF4 CAB39 MRPL49 CDK16 ABCB1 BRAF SH3GL2 SEPTIN9 APPL1 ABHD11 MRPL35 HYAL2 CSNK2A1 TAMM41 GABRG2 PDP1 NAP1L4 BICD2 RPL3 MCCC2 EEF1E1 PANK4 CIT MRPL27 ATG4B GRIPAP1 ACTB PRPF19 PSMD7 IFT122 ACTC1 MAP1B H2AX FEZ1 MYL1 TMEM91 GPD1 PDHX SPAST COX7A2 PPP2R1B ATP5PB DNMT1 TRPV2 UNC5B FAM162A TUBB ALG2 BDH1 SH2B3 EHD3 HNRNPDL SPAG8 UBA5 ELANE LIN7B GMFB NDUFAF4 HNRNPH1 MT-ND1 KRT79 MTRF1L SPR EPRS1 MT-ND5 MACROD1 SEPHS1 SLC25A4 PDK2 TMCC1 CNN3 EXOC2 NID1 MRPL10 CYB5R1 HNRNPR UBXN6 RPL7A LAMB2 AIFM1 RPS28 MDH1 KIF1B COL6A3 ATP8A1 LAP3 MRPL24 FIBP PRPH SLC6A12 DNAH9 TMED9 RAB11A NDUFA13 GLUD1 DNAJC6 CADM1 IVD MAGOH MYO1B DCTN2 SAE1 SNAPIN EMC8 CISD1 HMGCL ALDH1A1 MAPRE2 TIMM44 MARK2 PLP1 PSMC5 DLD CCT3 BCAM TMEM65 PGAP1 IGSF8 MRM3 AHCYL1 PURB LANCL1 ARPC4 PRODH TMED5 LMTK3 LSAMP EIF3G TLN1 RPL19 P2RX7 COL18A1 OAT FXYD6 NDUFAF7 RGS6 MAPK10 CASKIN1 PPP2CA CA8 MCCC1 OGN ACAT1 COX4I2 TWF1 MLLT11 TAOK1 ETHE1 CTNNA3 CADM2 ASPN AP2S1 FGA SLC25A1 PHB1 COL1A2 DHX30 UBR4 SVIL FBN1 CNRIP1 GAPDH RMDN3 AKTIP SF3B1 IDH3A MT-ND4 GPM6A VSNL1 RPL12 ATP5F1C VCP SMC1A TOMM22 ANK1 OPALIN CADPS MAP2K1 RDH13 MTARC2 BSG USP5 UQCRQ MRPL44 RACK1 BAIAP2 ARF1 SLC25A25 NBAS S100A10 HSPH1 DYNLRB1 SGPL1 CFL2 MOGS NDUFS8 L1CAM F11R MGST1 HPCAL4 MYH9 IGFBP7 SLC25A29 CACNA2D1 PTPRS RPL13 CRK LGALS1 FMNL2 RNH1 ADPGK HSP90B1 PRKACB UBE2V1 FAAH NPTN UNC13A KIF2A SV2A NBEA STXBP6 CALB2 NAPA PSMD5 ANKFY1 AGPAT5 PTGES2 ABHD10 CABP1 PSMC6 CSNK2A2 GLDC MRPL1 CBR4 MAP2K4 HECTD4 TPM2 RPLP0 VCAN STK39 EIF4H NIPSNAP2 PIP4K2A ACOT4 STXBP5 HIBADH RTCA RLBP1 NANS COMMD1 DAG1 IQSEC1 SPTA1 FN1 RAB6B GBA1 ARPC5 PGK1 GFM1 AARS2 APMAP OXCT1 SEPTIN11 RPS18 NONO HSD17B12 AP1M1 CTNND2 VWA8 RPLP2 SLC25A23 EPHX2 CAMK2G PCMT1 CALU ILF3 EXOC7 SNX9 SMAP1 MLF2 NAGK ATP6V1E1 PLA2G6 CLPTM1 UQCRC1 ATP2A2 MYL9 ABAT ECHS1 GNB1 CLEC12A RAB11FIP5 SIRPA CHCHD3 SRPX2 ACADS PCK2 SMYD3 GLG1 TMED10 IDH1 ATP5F1B UBA1 ATL1 EIF3F MAOA CALM3 ANXA6 SFXN3 HSD17B4 STX16 SNRNP200 CHP1 PLCD3 RPL17-C18orf32 CAMK2B EXOC4 PLCL2 NDUFB9 PSMD1 MCAT SLC3A2 LPGAT1 PGAM5 MRPL47 BGN HOMER3 GK GRIA4 DGKE WDR47 PDCD6IP DNAJC11 DAD1 MRPL38 PPA2 BTF3 FECH NDUFA6 APOE AK3 TARS2 CARS2 VPS33B RAB35 PABPC1 EPB41 NELL2 CHCHD6 PHB2 DNAJC16 RPTOR ECHDC3 ARHGEF2 FKBP8 PSMC4 RPSA AP3D1 NCAM1 RPS6KA1 NTM MTX2 RAB24 RDH14 TSPAN15 DCLK2 CRIP2 SLC10A3 EIF5 RNPS1 EPB41L1 RPL18 TPM1 INPP5A KRT222 NDUFB10 ALDH7A1 DYNC1H1 ITM2B ODR4 EXOC1 NUMA1 IQSEC3 MRPL23 ALDH18A1 HOMER1 ARPC2 CSDE1 MTARC1 ME3 CNTNAP1 TIMM50 UQCRC2 AGPS DBT PSMC3 HARS1 TRIM3 PRKCA HDHD2 PAFAH1B1 NDUFA11 VAPB ALAS1 SLMAP ACAP2 FLOT2 DYNC1LI1 RAB18 GLS2 GSK3B ATP9A CTNND1 HNRNPK EXOC6B SACM1L IDH3B SORBS2 MRPS28 EIF3I FNBP1 GCAT PRKRA CNTN1 CAND2 FAM234B SEPTIN10 RANBP1 IDI1 NADK2 CCT5 ITPR3 FUS CPT1C PMPCB MVP COL6A1 ARHGAP44 NPM1 SLC25A20 CCDC136 CISD2 SURF1 GRM1 CFAP36 PADI2 MRPS24 KCNMA1 MRPL46 SRPRB EIF5A PSMD12 PTP4A1 GBE1 MICOS13 COPS3 RAB3GAP2 COL1A1 TMEM266 ESYT2 ENO2 H2AC21 EPB41L2 SEC61A1 TRA2B PTPN11 HSD17B6 PTCD3 CAPZA1 TMOD2 TOLLIP IDH3G SPTB ABCD3 HSD17B8 RFK ANO10 BRK1 MYDGF LARP1 FKBP3 NCEH1 GABRA6 AMPH GOLGB1 MYH11 PDIA3 SMYD5 UGT8 PNPT1 ATP5MK TRIO KYAT3 DDB1 PCYOX1 SLC9A6 RTCB CYFIP2 CDC42BPA POLRMT PDLIM5 PPFIA4 TPM3 LDHD ZFYVE1 CADM4 TST YWHAB GAK SLC1A1 SOD1 SEPTIN5 ACADVL PYGB ATP2A3 VPS50 SGIP1 ECPAS RANBP6 DPYSL2 VPS35 RPL18A CYB5A ACTR3B S100A16 TFB1M SH3BGRL3 UPF1 RPS19 SRSF7 MBP PPIL3 RPN2 ANK3 PAM16 EPHA4 RHOB SYNJ1 COPG2 MYH10 VPS33A TIMCC PHYHIP ACSL6 MRPL45 TFAM UBE2D2 FAF2 GPRASP2 RIMS1 AGL U2AF1 PHGDH TMEM145 PEBP1 GSR EMC7 TM9SF2 COQ9 ANK2 RAP2A ANP32A ITSN1 OSBPL8 ATP2C1 MTDH MAOB ISOC2 RAB14 RER1 RAP1GDS1 PICALM CSNK2B MRPL2 DAAM2 CALB1 PPP1R9B ACSF3 NME2 ARMC6 SDHAF2 GABBR1 AKAP12 EIPR1 CKB RRAS2 NDUFB8 ABHD12 MAPK8IP3 SRGAP2 GGT5 NRXN3 SLC4A1 CCT6A VDAC2 PLGRKT AHSA1 ANXA2 ABCE1 PPFIA3 SNX6 ACAD9 GOT2 S100A1 NDRG1 RAP2C HNRNPF C2CD2L SEPTIN4 NDUFA10 ATP6V1C1 HNRNPL BTBD17 FERMT2 DNAJC13 CCT4 TRAPPC9 SYT1 AGK PPIF LRRC47 CLGN GDAP1L1 CHD7 XXYLT1 SALL2 COX6A1 SUCLG2 BCAN GLRX2 TUBG1 SACS MTCH2 HAPLN1 PC ATP6V1A RPN1 SEC31A ITGB5 AP3M1 ITM2C IBA57 MARCKSL1 ALYREF CCT2 RALGAPB PKM MICU1 CAMKK2 CST3 ENDOD1 MINDY1 VIPAS39 ZNF879 CYB5B STXBP3 PSMD13 NUDT16 ADSL SELENOI FBXO11 MYO1C CACNB4 AP1G1 AGRN EEF1A2 NDEL1 CGNL1 PPP1R9A AARSD1 LDHA NFS1 HERC1 SERINC4 ATP1A4 ZW10 PGD AP2M1 H2AZ2 CPM MINK1 VPS13C ATP5MF TIMM29 KNDC1 PHYHIPL HSPG2 NDUFA12 EHBP1 B2M ACTN4 MRPS31 RPS6KA5 DPYSL5 ACOT7 PTBP1 HDGFL3 OSBPL2 NAPB OXSM KIDINS220 MVB12B EIF2B3 ACOT13 ISCU NDUFA5 IGBP1 MTAP PDXK PSIP1 NDUFAF6 ACOT9 SPG7 SPARCL1 NOVA2 CFL1 SYT2 GCN1 PRDX1 SLC1A3 IFIH1 RPL14 DNM3 EGFLAM RPS11 LYPLA1 TM9SF4 GLTP TUBB3 NDUFB3 SLC25A3 FKBP2 RAP1A ARL6IP5 MAPK8 CYRIA HNRNPA2B1 SPTBN2 TACO1 KIF5B CHID1 TOM1L2 ATP6V0D1 CAMK2D MICU3 PON2 NCDN SLC1A6 DLAT MYADM RAB1A CLASP2 SCRN1 HBS1L MAG AKR1A1 S100A14 CORO1C ACTR1A CTNNB1 PAFAH1B3 TNS1 NDUFB5 NTPCR L2HGDH POSTN COX6B1 OCLN SARS2 TMCC2 SDCBP HSBP1 COPB1 SET ATP6V1H OSBP CD38 GLO1 LAMA4 IGSF9B AIP ZER1 SLC30A9 DMD GNA11 SLC12A5 CRYM LGI1 PRKCSH STT3A BRSK2 DCLK1 PDCD6 TPM4 RPL30 ATP2B3 SERHL2 MYOF DDX39B TOMM70 CTTN VPS16 ME2 CCT7 PPP1R16B UBE2L3 COX7A2L GAPVD1 ABHD6 GDI2 SRP54 CBLN3 SDHA EEF2 CD81 GLIPR2 VDAC1 PRXL2A WDR45 RALA LETM1 FASN EPC1 GNA13 CLPP PLCB1 PFN1 AGPAT3 ERMN CAMK2A NUCLEOLIN CAMK4 NEFM HSPA9 SPCS2 GUK1 SRPRA COXFA4 VAT1L GLS PPP2R1A PDHB COL5A1 CAPN5 NDUFA9 YWHAG PTGES3 GNAI3 RPS3 KGD4 APBA2 KIF5C FARS2 LNPK SIRT2 DHDH LONP1 NDUFS1 PCBP1 TARS1 TMX4 MDH2 AKAP9 SIRT5 CISD3 FLOT1 RPS15 TXN2 SLC25A5 GRM2 VPS51 POLR2I SCARB2 PHF24 GALNT17 PSMD3 CLTC HK1 LRPPRC FGD4 OMG RPS5 SEPTIN2 ATP5PO CUL1 KPNB1 TMEM11 CC2D1A NFASC ILK LYRM4 MRPL54 LMNA MAP2 NUDT18 PRPS1 ECI2 MRPS5 ATL3 TUBA4A TOM1 INF2 KCNA1 GPD1L DGKH NDUFB11 NDUFB6 ENPP6 PMPCA ALDH6A1 INPP4A DNAJB2 LBR CNNM2 TCP1 GABRB3 AFDN APP DDX19B PITPNM1 EMC2 LIPT2 ELMO2 ATP2B2 GDA NDUFS6 ANXA1 NDUFA2 ABR ETFB NDUFS3 ACADSB SLC1A2 ATP1A1 MAP4 NNT CS RPS12 ACAA1 GPI CCDC47 RTRAF RMND1 DNAJC3 RANBP9 MDFI UQCR10 MECP2 ARMH3 NAXE FNBP1L PLK4 NDUFS7 YWHAH RTN3 G3BP2 SUPV3L1 IARS2 TRIM36 SFPQ RYR2 DDOST SIK3 TUFM ITGB1 CMPK2 MOB3B WDR7 LZIC LMNB1 UBE2I CAP2 TOMM6 WDR1 WASHC5 ETFDH PPIE KIAA1217 HP1BP3 ABHD3 VAT1 PDIA4 VPS25 ARFGAP2 FUNDC1 NCKAP1 ATP1B1 ITGA6 TBC1D17 TUBA8 FGG ARL2 VAMP1 MIGA1 TIMM22 ATP8A2 TLN2 UFM1 NFU1 SDHB H3C14 KCNA2 AK1 NDUFAF2 TBK1 HADH DDAH1 CAT IPO9 PRKCE SEC22B GALNT2 AK4 GRID2 PDPR RHOT1 CORO2B IMPDH1 ANPEP YWHAQ DLG1 MTHFD1L MATR3 RHOG SLC25A6 DARS1 BIN1 RPS3A KLC1 TIMM9 GSK3A AHSG COL14A1 KCND2 CD47 GET3 OPCML SRPK2 ATP5PF STK38L SLC4A4 FBP1 STAT3 PRKCG TMED4 RPS13 SNX1 CORO1B MACROH2A2 VPS52 CLDN11 RAB5A GATD3 SDHC MTHFD1 COX7C YARS1 ARL3 PGRMC1 GRIA2 GDI1 FMOD ALDH1L2 ACSL3 HSP90AB1 RAB3A RPS23 HSPB1 NCKIPSD PODXL COX4I1 DDX6 SYNGAP1 CRMP1 TAP1 PARS2 COL4A6 TIAM1 ARFGEF3 PIP4K2C TMSB4X GNAZ SBDS STIP1 RCN2 RPL35 DNAL1 KIF21A ATL2 UBE3C COMTD1 VPS53 ABCB10 DOCK4 ITIH5 PIP4K2B DYNC1LI2 SERPINF1 MRPS9 SHOC2 SUCLG1 TRIM59 COL4A5 OGDHL ITPR1 GPX4 GNAQ KRT10 VDAC3 HSPB6 FASTKD4 EDC4 PEX19 PSMA4 SYT12 VPS8 CDC42BPB ATP2B4 GNB2 NUMBL LARS1 ATP5F1D ACTR3 FAABTP ALDH3A2 ANXA5 PITRM1 ARPC1A MRPS18B HSP90AA1 DGKA OLFML3 NAXD IMMT GFAP CKM CAMKK1 HMGA1 ALDOA RPL11 PLCB4 CACNA1B PEA15 NDRG4 CNKSR2 G6PD MT-CO1 APLP2 MAST1 BCAS1 P3H1 CSE1L MFN2 STAT1 SF3B3 LANCL2 CDC42EP2 PLD3 MRRF COL12A1 TPI1 CAVIN2 CCL16 CBR1 MTOR MAP1LC3A LMAN2 AGPAT1 SLC25A22 PRCP PALM2AKAP2 GPC1 TESC INPP5F EHHADH LSS DNAJA3 IPO5 HIBCH EIF4A2 CDC42 MTPN MPP2 MTMR2 GRIK2 ACSS3 ESAM ACACA APOOL DNAJC5 H1-4 NDUFA3 HIP1 TMEM177 CKMT1A PARP1 MAP2K3 ERC1 SAR1B GABRB2 SUN2 P4HB PRDX4 RALY DUSP15 APOO D2HGDH DAO KPNA6 SRCIN1 GLRX5 PPP6C GANAB HACL2 EMC3 DYNLL1 OSTC PDIA6 INA MRPS7 COX5B GNAO1 RAP1GAP ARSB CLEC2L PFKP TUBB4B SCN2A TMEM120B HPRT1 AHCYL2 JAK1 NAPG PPIB MRPS17 VWF CPE OPA1 DARS2 ARMC10 IQSEC2 NOSTRIN SBF1 MYBBP1A SRSF4 TRAP1 DNAJB1 H2AC20 PYGL CKAP5 SLIRP CAMK1 COL4A1 TCAF1 ECM2 MARCHF5 MGLL OGT PAFAH1B2 BCKDK SAR1A ALCAM SORD HNRNPA1 EPB41L3 CRYZ KDM4B ARHGEF11 SLC6A1 ACADM CALR ALPL CAMLG SKIC8 UFL1 GPD2 CADPS2 LONP2 ALB VPS4B LYPLA2 CRAT SYP SLC2A3 CPT2 PI4KA DCTN1 PIP5K1C ABI1 RAB4A COPA POGLUT3 HSDL2 SFXN1 EXOC8 TMEM63B SURF4 ARMCX1 TTC3 BAG5 PSMD14 PRDX5 TF CHN2 ETF1 LIN7C SRPX MOCS1 ALDH2 LPCAT4 VIM FLII COX6C RASGRF1 RPH3A GJA1 EFTUD2 MYL6 DYSF GOLGA7 ADAM23 LUM SERPINH1 ARPC5L UBE2Q1 MRPL37 DYNLL2 RPS8 NHERF2 C1QBP ERP44 ALDH4A1 VPS18 PCNT RCC2 AAK1 MRPL40 MAP6 SCCPDH AIMP1 RPS15A TGM2 MT-ATP6 SGSM2 UBA6 NDUFV2 RAB1B PLCD4 HMOX2 MRM1 AP3B2 FH ARL6IP1 ALDH1B1 ADAM22 HMGB1 NQO1 CHDH COQ8A LRRC8A RHPN2 SLC12A2 AGAP2 MAL2 SELENOF RPS17 ENO1 PA2G4 EIF2S1 EPN2 GNAI1 UEVLD NIPSNAP1 RUFY3 TOMM40 WASF3 TRIM46 FSD1L ATP1B3 CYRIB THEM6 TKT AP1B1 WARS2 H1-0 IDH2 EEF1B2 ICMT PURA NUBPL CPNE6 EIF4A3 VWA1 SYNCRIP SPACA9 DHRS7 NAALAD2 TJP1 CSRP1 ATXN10 CNP NTMT1 PHPT1 CAND1 THNSL1 SYNE1 DECR1 RAN ALDH5A1 NDUFS5 SEC63 HYCC2 DHX9 CDS2 SLC5A10 ADAP1 HSPA5 TARDBP SNAP91 MAPRE1 ACSF2 RPS21 SHMT1 IER3IP1 LRRC59 SH3GL3 GPSM1 HTT GCDH PNPLA6 TKFC UBQLN2 COLEC12 CAVIN1 SLC25A13 LAMC3 EEF1G WFS1 NID2 ACTG1 ACO2 PPOX SYN3 STXBP1 MAPK1 TIMM8A SRSF2 KIFBP UBA52 CAMK1D EXOC5 MCU RPS4X VAC14 DDX17 HOMER2 AMT MYH14 GRHPR DCAKD RAC1 MDGA2 NMT1 NDUFB4 PTGFRN AGPAT4 MT-CO2 NF1 AP2A2 SDF2 GNG3 APEX1 BPHL LLGL1 STX1B VEZT CADM3 VCL SLC4A10 TPPP H3-3A FAXC RPL6 CAMSAP2 HSPA12B GHDC ATP6V1G2 EHD2 SCO1 PEX5 ITGAV PGAM1 PIGS ITCH H4C7 LAMB3 ZFYVE9 RAB7A PCBD2 STX12 PPP1CB GATM PACSIN1 OCIAD2 TPPP3 PRELP HSD17B11 CNNM1 MRPL28 NUP155 CAPNS1 ARF6 CLTA RPS20 ROMO1 OSBPL6 ITFG1 MMS19 HUWE1 SESTD1 NDUFC2 ACSL1 GSN BRI3BP IPO7 RAB10 HPCAL1 FAM171A1 DAGLA MYO6
Column: 41467_2021_24775_MOESM8_ESM.xlsx-Total_protein_list-pBEM_Porcine_A_Cerebellum_1

Genes (1479): GNG2 GAD1 RPS20 AQP4 IDH3A LAMA2 ACOT9 PLA2G6 PRDX3 AGPS PSMC5 GFAP COL5A2 HNRNPA0 ATP6V1A MVP GLS RACK1 HBS1L EMC8 SLC6A12 EHD1 GLUL ACYP1 CCT5 SCRN1 UBASH3B ARPC5L DCTN2 CALU NUP155 GNAQ CNTNAP1 MYH9 POFUT1 VAPA ALB CNTN2 ARL8A PICALM PURB BAIAP2 NCEH1 CD81 CHCHD6 TUBA8 EDC4 HIGD1A CTNND2 TRAP1 MRPL12 DYNC1H1 HNRNPF CHAD PSMD1 ATP6V0A1 ABCB7 FGB KIFAP3 ACAA2 RPL5 VPS35 GLG1 NAGK CALM3 D2HGDH FXYD6 OGDH SPTLC2 NDRG1 CAPRIN1 NDUFS2 S100A14 DHDH COPS2 AHCYL1 SEC23A LAMA4 OSBP GNB2 DDX39B STX7 SRSF7 MAPK1 HNRNPUL2 ANPEP ME2 MDH2 RPS11 GARS1 MCCC1 CLINT1 PGD DNAJB2 DDX3X DAD1 PACSIN2 NCKAP1 MTX2 GSN YWHAG NDUFC2 GABRB1 AGAP2 CLVS2 STXBP3 HADH HADHB ATP2B4 PARP1 CS OXSM CDC42EP2 RAP1GAP AHSA1 PTPA SNRPA1 CNN3 SERPINF1 GPX4 AP3S1 CA4 CDK5 DYNLRB1 SNAP25 NOVA1 SPCS2 H2AZ2 ADCY9 ELN STXBP1 RPL15 DUSP15 NDUFA2 PAM ATP5MG MX1 PTK2B AP3S2 MRPL49 DNAJA1 THNSL1 SSR4 EXOC6B FARSA TUBB TJP1 PRKACB APLP2 UEVLD TMEM266 CNRIP1 HNRNPA1 LSS PRXL2A CBR1 MOGS GNAS NDUFA8 SLC25A5 DPYSL2 STOML2 ANXA5 TOMM22 GAPDH LRRC47 DBNL YWHAH C1QB FAM162A FMNL2 CLDN11 H3C6 SHOC2 DTNA C1QBP EIF5 PRKCSH CPT1A DLD NANS PLP1 SCG2 VWA1 QDPR GRID2 NDRG3 CAPZA2 BSG EIF3M DDX17 ECHS1 UCHL5 ATP2B3 COMT CNP OPA1 MICOS13 CAMK4 PPA2 RPA1 SDCBP ACADL HSD17B10 SPP1 PPP2R2A MYH2 CADM4 UBA1 LIMCH1 MT-ND5 PDIA6 EHD3 TWF2 SRP54 EIF3F UQCRC2 GET3 ACTR3 LETM1 SLC4A1 KIAA1217 TMEM43 OSTC ARF6 MAP1B PA2G4 COX5B ABCB8 SRPK2 PPIF COL1A1 PHGDH HNRNPA2B1 SNRNP200 PTGFRN TIMM44 NCAM1 SDHA MYH14 STXBP6 DSTN RPS12 SURF4 CCL16 SYNE1 UPF1 NDUFB8 ARVCF L1CAM CAT TUBA1A ATP5F1A SLC12A2 CASKIN1 SIRT5 MYO1C FNBP1 PFKL GABRA5 CAMK1D VPS45 NIBAN2 MCAT PIP4K2A NUDT21 CPM PMPCA LGI1 GDI1 RPS6 PSMD12 RETSAT CBLN1 SPTBN1 TCP1 GSR RANBP9 NAALAD2 SUN2 VCL NDUFA12 FRY DCTN1 HNRNPU MAL2 SRSF4 SYNCRIP GATD3 DYNLL2 PDLIM5 SUCLA2 ATP6V0D1 ARF1 MADD CLGN DCN LNPK UBA5 NAP1L4 ACTB SLC25A3 MDH1 DLAT TGFBI LYRM4 ATAD1 HIBADH GOT1 MECP2 HMGCL TMCC1 SEC22B FAXC ITGB1 PI4KA ATP1B2 SERINC4 SYT2 NFIA C2CD2L DPYSL5 TRIM9 ERC1 TESC RPS21 CTNNA1 SGPL1 VCP FAABTP RTRAF L2HGDH TMEM120A SIRPA RAB7A FERMT2 TNIK OLFM1 XXYLT1 SFXN3 ATP1B1 PLEC SEPTIN5 VPS4B CSNK2A2 ALDOC EMC1 RPL14 ARL6IP5 ABI2 AIFM1 PLCG1 EBP CAMKK1 SLC10A3 ATP13A1 AFDN ACSL6 BCAN RPS4X ARMC10 GLTP VPS13C SCCPDH PCCB SGSM2 GPSM1 MRPL28 SEPTIN4 LANCL2 PCCA LMNA TPR FUS SRPX ACADVL SEPTIN9 NOSTRIN CFL1 NID1 RASGRP2 UQCRQ UTRN NNT MTM1 HADHA ITGA6 NDUFV3 ALDH6A1 CRMP1 ARRB2 COL4A6 ANXA6 PGRMC1 CYRIB RPL7A SPTA1 GLUD1 MYOF TF CORO1C CISD1 DDOST AHSG DOCK4 HSP90AB1 CAP1 SBF1 GSTP1 SNX6 VIM CDS2 IDH3B ARHGDIA HSPA1B FSD1L CSNK2B CLTC ALDH5A1 SLC26A11 LMNB1 PSMC3 BCAT1 GLDC ARL8B VAT1 ADD3 ESAM CAMKK2 PCNT EPB41 ATP5F1B TLN2 SYNGAP1 ITCH CLIC4 ABHD3 CTSD NCDN ETF1 DRG2 WASHC4 AGRN PBXIP1 EXOC3 CAVIN1 KRT75 SLC12A5 MTOR RPH3A IPO7 YWHAB AMPH DAG1 FAAH EEF1B2 ATP1A4 RAB3GAP2 GGT5 CNOT1 KIF5C ACSF3 PPP1CB PDXK AP2M1 EIF2S3 AGPAT1 LDHB MYL12A SYNJ1 GDAP1 HPCAL4 HBB DNAJC11 ACTG1 DYNC1LI2 ACAP2 MYDGF EEF1A1 RPL18 BASP1 B4GAT1 TIAL1 RAB3C OLA1 RAN AP2A2 STAT3 NUCLEOLIN NDUFA13 ATL3 WFS1 HSPA5 LAMC3 CCT3 MT-CO1 TRIO MARK3 ECHDC1 CTNNA2 NSF SEPTIN8 OPCML AP1M1 BPNT2 CTNNA3 SAR1A OGN INA ACSL1 IGSF8 UBE3C SQOR MCU CKB SEPTIN2 CYCS ADSS1 PSMA7 PYGL ATL1 SLC2A3 MAPK10 COL4A2 SRCIN1 CHD7 CAP2 NIPSNAP1 ATP8A2 SND1 PIN1 RPL8 PIP4K2C EPS15L1 GAS7 MAPRE1 PPIB KCNAB2 PDHX GALK1 TMCC2 NDUFS6 COL14A1 HOMER2 MDGA2 MMUT CNTN1 ISOC2 HSP90AA1 DNM3 FH APEX1 YWHAZ SLC1A3 CD9 GHDC KARS1 FGD4 SIK3 MTAP HMGB1 BCKDHB EEF1G MYO1B BGN PGK1 DIP2B ABCE1 FARSB SNX3 KCTD12 DBT KRAS TTC3 ETFB CAMK2A IDH3G COPS3 CORO2B ETFDH FLII CKAP5 ADD1 OLFML3 IDH2 LGI3 GFM1 UCHL1 MYADM DMD MYL9 ENOPH1 SLC4A4 IGFBP7 UBE2V1 ERGIC2 CACNB4 HACL2 COL6A6 STX16 CLU MPC2 UBA52 CACYBP LMBRD2 ASPN PIGS PC GMFB H1-0 ACTR3B TMED4 DDO RHOG YARS1 RAB35 KRT10 CNPY2 PDK1 DNAJC13 NAPB GABRB3 TAOK1 PRKRA COLEC12 OXCT1 S100A10 NAXD MTHFD1L H1-3 KIF21A PPP2CA TWF1 NDUFV2 FARP1 CDC42EP1 FGG CYB5A SMCHD1 HNRNPH1 ALDH3A2 ACTR1A RPL10 CELSR2 SRSF1 PFKM RPL27A NDUFA10 ALDH1A1 PMP2 RMDN3 NAPA ILF2 LGALS1 LAMB2 PPP2R5D GDAP1L1 MPP2 MTX3 ATP1A3 ATAD3A NDE1 SSR3 SLC25A22 VTA1 SOD2 FUNDC1 EPB41L3 BANF1 MACROH2A1 VAMP2 MTDH COL6A1 TMED10 DCAKD NDUFS8 LMAN2 FLOT2 ITM2B CRAT MGST1 ATP6V1H SDR39U1 LAMA1 MESD CAMK2D SORBS2 EEF2 GNA13 TUBB6 SACS PLCB1 CUL1 CST3 TUBB1 ERLIN2 RPL10A IFIH1 PLCB4 CYB5R1 ATP6V1E1 CFL2 PRKAR2B SEPTIN7 PRPH S100A16 TUBA3E VAPB TUFM BTBD17 TUBA1B RAB6B RPSA ERP44 EPHA4 JAK1 LAMC1 MAP4K4 COL12A1 NDUFB4 CAMK2B ATP6V1F STT3A ALDH2 HK1 CTNND1 ATP6V1C1 GRPEL1 H4C7 WDR37 KIF5B RAB14 RTCB CAD PRELP ZNF879 RPL35 NBEA FARS2 FSCN1 TKT PSMD2 ABCB1 SYN1 HYAL2 LLGL1 HSPA8 GNB4 SYN2 DYNC1I2 AP1G1 WDR7 ETHE1 AGAP3 TLN1 GOT2 ABHD10 SKP1 TDRKH NEFM LANCL1 HDGFL3 PABPC1 BIN1 ABHD6 CSNK2A1 SUCLG2 PRDX2 SEPSECS UBXN6 IVD PRCP SYT1 MAOB ATP1A1 GOLGA3 WDR45 MRPL37 NDUFB7 CALB1 ANK1 SLC1A4 KPNB1 PPFIA4 PHYHIPL EPB41L2 MRPL44 KIFBP CREBBP FBXO41 ANK3 CYC1 CAMSAP2 COL5A1 KRT79 GALNT2 H3-3A CYP46A1 RTN3 LPCAT4 SRSF3 CISD2 TMEM145 GNAO1 TSFM PPP6C NME1 MYL6 TIMM50 OMG OGDHL ARL3 MYH10 AP3B2 NDUFS3 DGKB RPN2 ACSF2 ACTR2 PHYHIP SET ATP6V1G2 H2AX CAPZB SBSPON EMD LRPPRC NDUFS1 MRPL4 HSPA12A RPL4 GABRA6 TNS1 NFASC ACOX1 ILF3 HSPG2 NDEL1 PSMD3 GPD2 CAVIN2 PRKAB1 MGST3 TOMM6 SLC25A4 RTCA RLBP1 CKAP4 POSTN GNB1 FKBP1A SEPHS1 CSDE1 LONP1 ATP5PD TIAM1 MT-ND4 COL6A3 SH3GLB2 DLG4 MRPS27 USP5 TGM2 RAB18 EEF1A2 PACSIN1 GK ELMO2 ERO1A MYO5A TCIRG1 GCDH TOMM70 PTGR3 MAP2 TNPO3 EMC3 ENO2 CAND1 ATP9A PLK4 PPP1CC HACD3 NDUFV1 NME2 GATM ANKFY1 PRKAR1A SLC25A11 DTD2 CDC42 AP2A1 RPS6KA1 GRM1 CCT4 PDK3 BPHL NOS3 SH3GL2 SFPQ GAPDHS CHMP4B PPIA HNRNPK TIMM8A BCAS1 HSD17B4 H3C14 STX1B RNH1 UBE2L3 PPP1R1B NUDT16 TPM2 SF3B1 SFXN1 NDUFS5 FDXR GRHPR RPLP2 CMPK1 EXOC1 ENDOD1 HAPLN1 MAOA VDAC2 CFAP36 DHRS7 VPS33A HARS1 RER1 ATP5MK HSPB1 GNAI2 ATP5MF EPHX1 HSPH1 DLG1 MARK2 MAP1A AP1B1 ATXN10 CKM RPS2 PHF24 GSPT1 AKAP9 ERMN PTCD3 AGK SCOC SLC25A20 LAP3 PREB FLNA AP2B1 PRPF8 NSDHL GABRG2 RAB10 GMPS UBE2N PDE1A TUBB4B REEP5 ALDH1L2 APOO TPM3 NQO1 GRIPAP1 H2AC20 PRKCE MBP HYOU1 RPL12 IER3IP1 ACAT2 IQSEC3 AKAP12 DHX30 PGM1 TUBA4A PNPLA6 CALR GLRX3 PADI2 TINAGL1 SBDS PEA15 AIP PKM TRIM3 ERP29 SOD1 MARCKSL1 COL6A2 SLC6A17 CADPS DLST NDUFA9 CAPZA1 PIP4K2B NDUFB6 MRPS31 CD47 SORD LDHD OCLN PPIL3 TUBB3 PYGM COL4A1 CKMT1A LZIC CIT ANP32E AP3M1 ME3 DNAJA4 MACF1 PHB2 EGFLAM UBAP2L OAT SUB1 ATP5F1D VCPIP1 PYGB ENPP6 COL4A5 ATP6V1B2 HPCAL1 GDI2 MRPS14 PCBP1 PRKCA WASF1 ACO2 RHOB ANP32A FECH NDUFB9 COX6A1 SERPINH1 TM9SF3 AP3D1 ARHGEF2 DAO AARSD1 TRMT112 PFKP CYFIP2 TPI1 TPPP3 RDX NDRG4 PSMD7 INPP4A RAP1A EEF1E1 YWHAQ UQCRC1 PURA MRPL50 COX7A2 PCLO SALL2 NDUFS4 DYNC1LI1 MAG DAAM2 RPL6 RGS6 VCAN TPM1 ARMCX1 ATP5PF ATP2B1 TOP1 ITPR1 G3BP2 MRPL21 APOOL DNAJA2 OGT NOVA2 CBLN3 CANX PDIA3 GPI ARRB1 BTBD1 HSD17B12 MRPL2 RPS7 RPS28 SPG7 ETFA DHODH TST P3H1 TMED9 MAP2K3 CSE1L CBR4 EIF5A NDUFA5 SH2B3 AUH PPP2R1A AARS2 GNA11 PPP3CA ANK2 SPARCL1 CLTA NEFL PRDX5 ATP5ME ATP1B3 COX4I1 GSK3A SARS1 TRIM2 ACLY APP GBA1 ALDOA NDRG2 ACTC1 RPS5 TPPP PSMD5 PDHA1 SF3B3 NAP1L1 NDUFAF7 TJP2 CRK PGAP1 IGBP1 NDUFB11 ANXA2 GRIA2 CGNL1 HDGF UBQLN2 DYSF SNX5 TOMM40 DNAL1 P4HB DARS1 ENO1 FN3KRP TMEM91 SHISA4 UQCR10 IARS2 GOLGB1 COX5A ASAP1 ALDH18A1 BICD2 NCAM2 RPS6KA5 SH3BGRL3 MT-CO2 RPS18 ANLN DNAH9 IQGAP1 KDM4B RAP1GDS1 CPE HSP90B1 PAFAH1B3 IPO9 ABCD3 KCNK1 MOG ARHGAP44 ARCN1 FAT2 PON2 GCN1 ATP2B2 CTNNB1 NDUFB10 CACNA2D1 PRODH CAPN5 GPHN NELL2 SLC25A13 RCC2 HSPE1 DBI HNRNPA3 VPS53 ABI1 RPL3 SLC25A12 STIP1 PCDH1 P2RX7 CHID1 FGA PCBD2 LRRC59 EXOC8 CSRP1 MIA3 VPS51 FBP1 CMPK2 RPS15A INF2 PLCD3 MYO1D CRYAB HEPACAM SELENOI VAT1L SYT7 RHOT1 CNKSR2 EIF4A2 SLC25A6 PDCD6IP LSAMP SPTBN2 TECR RTN4 RPS3A UBE2D2 SDF4 PALM2AKAP2 WASHC5 LDHA CCDC136 PDHB SDHB TFRC SLC1A2 ACAD9 NFIX ECM2 HSPA9 BRSK2 DIRAS1 HOMER1 PIGU CLPX BAG5 CLASP2 CCT2 MAGOH NID2 OTOG SEPTIN11 HSPD1 TOM1L2 STAT1 CDK16 GANAB CA8 GABRB2 IMMT PTPN11 NUDT18 PTRH2 EMC2 DARS2 TRAF3 UFL1 ACSL3 AKTIP SNRPD1 ACOT4 UNC5B TIMM22 SVIL MBD1 RPS3 MRPL54 COPG2 LZTS3 ROCK2 DGKG CADM2 H1-4 ESR2 NEFH DDX6 FBXO2 DECR1 RPLP0 MSN PHB1 PTGES2 WDR1 ZER1 VSNL1 FASN CCT7 SLC4A10 RPN1 SAMM50 VWF RPL13 STOM NEDD8 ZMPSTE24 MTCH2 CHP1 SEMA7A TNR SESTD1 RHOA MINK1 VPS18 ACADS CNDP2 POGLUT3 KCNA2 TTL IQSEC1 RFK SIRT2 COL7A1 YARS2 EIF2S1 CLYBL SPAST ATP2A2 ACADSB THY1 MAPRE3 PPP1R14A EHHADH SLC1A6 SLC3A2 RUFY3 MRPL40 LMNB2 SEC14L2 SPACA9 HSD17B11 MYO6 DNM2 AHNAK LRRC8A FKBP8 PSMD4 VPS50 PTBP1 WDR82 TOR1AIP1 CDH2 MYO1E ACAT1 RAB11A PRKCG MAPRE2 VAMP1 LAMB1 SEPTIN10 DHX9 FASTKD4 ECHDC3 S100A1 LIN7C COL1A2 MYBBP1A PARK7 HNRNPR ITM2C SLC27A1 PLD3 DCXR KIF1B SRPX2 XPO5 PDPR STK39 HSPA12B APMAP ECI2 PPA1 RCN2 PTGES3 RPL11 RPL30 GPD1 EPB41L1 PCBP2 CAPN2 RAB2A UBE2I PRDX6 FN1 DYNLL1 SPTB IFT122 SUCLG1 RPL17-C18orf32 LUM SLC30A9 CEND1 ZW10 HMGA1 CD59 ECH1 NMT1 TUBB4A CLEC2L EHD2 HIGD1B NDUFB3 VPS25 MRPL35 PPP1R9B SPR PRPS1 SCN2A VDAC3 UQCRFS1 PTP4A1 HPRT1 ATP5F1C DNM1 PPP2R1B NDUFAF1 UGP2 SPTAN1 AMH RUNDC3A ARFGEF3 PEBP1 PGAM1 DYNC1I1 DCLK1 ABAT PCMT1 CAMK2G SNAP91 FBXO11 MICAL3 CCT6A POLR2I ESYT1 ATP2A3 MACROD1 HIP1 RAP2A ACTN4 CYB5R3 CLEC12A SCARF2 SFXN5 HNRNPD FLOT1 ATP5PO INPP5A COPB1 MYH11 CAPN10 HDHD2 PODXL DDX1 DIP2C AK3 SPTBN4 MANF TPM4 TMOD2 NDUFA6 VDAC1
Column: 41467_2021_24775_MOESM8_ESM.xlsx-Total_protein_list-pBEM_Porcine_A_Cerebellum_2

Paper: PMC8342542 (part 4 of 6)
